Paper: PMC12840471
Source: Rummagene, which extracts columns of genes from supplementary tables. Genes are given as human symbols even where the study used another organism, and not in the table's order.

Column: cells-15-00181.nxml-Table_2-m6A_Modifier
Genes (6): ALKBH5, KLF4, METTL14, METTL3, SOX2, YTHDF1
